Gene lists read by software from the paper's tables and supplementary files (Rummagene). Names were converted to human gene symbols, whatever the organism studied; row order is not kept.

Genes (11): BBS9, C12orf57, C2, C3, C4A, C5, C6, C7, C9, PLAC8, SUPT20H
Column: fphar-15-1457383.nxml-TABLE_3-Compound_No

Paper: PMC11459461
